Paper: PMC13626593
Gene lists read by software from the paper's tables and supplementary files (Rummagene). Names were converted to human gene symbols, whatever the organism studied; row order is not kept.

Column: v1.xml-TABLE_1-Target
Genes (8): CD19, CD22, CD33, ERBB2, MET, TACSTD2, TNFRSF17, TNFRSF8
